Paper: PMC7186229 (part 2 of 3)
Source: Rummagene, which extracts columns of genes from supplementary tables. Genes are given as human symbols even where the study used another organism, and not in the table's order.

Column: 41421_2020_157_MOESM2_ESM.xlsx-S7-Mo_DEG-gene
Caption: the typical marker expressions and their unique distributions (Fig. 2b; Supplementary Fig. S4a, Table **S3**)  Supplementary Tables S3-S11
Genes (1777): RPP25 CIITA HINT2 SMIM14 PPM1N HSPH1 LSM4 CST3 LMAN2 KTN1 LAIR1 SPRED1 MED11 PSMB9 CLEC4C SPCS3 MRPL34 CALHM6 ATRX IQGAP2 ATP5MF LTA4H SNRPF VAMP8 BCL7A CCL18 MMD CHAF1A NAXE LGALS3BP PROK2 RPL3 ZBED11 NET1 MT-ND6 SIGLEC1 CCDC50 CDC42EP3 MIF TIFA MDH2 CRELD2 CIAO2B HLA-DOB CNDP2 SEC61B SIVA1 IQGAP1 SLC7A5 SKA2 LYVE1 RPS4X HOXB2 MRPS16 PPARG ATP5PO C1orf21 RPS8 EIF4A3 CTSC RBM39 MX1 IDH2 HSPA5 TOR3A SPX ZWINT FKBP3 COA6 USP15 ST6GALNAC4 CNP CLIC3 BCL11A BAZ1B BEX4 HSPA8 SNX10 RPS27L CIB1 UBE2W SLC25A45 VCP TXNIP RAB32 DBI DEPDC1 TPM1 MTDH THBS1 SNRNP70 NPM1 TIMP1 VAMP5 TSPAN13 ICAM3 GMPPB CMKLR1 DBNL RASSF3 SGPL1 PTPRE SAMHD1 PLA2G15 MCL1 DDX18 CYLD TFDP2 H2AZ2 EVL UPF3B RBM3 KCNK6 ENPP1 PACSIN1 PSMC1 SUB1 GAPT FKBP2 SNX20 MAD2L2 SRSF7 GTF3A GPX4 NDUFB2 CD52 BLNK CFL1 LGALS1 TGFBI ISG15 FBL ARID4B LDHB OLR1 TATDN3 UGCG NEMF IL2RG TRIM44 GGNBP2 SLC12A3 AXL RNASE2 RUFY1 PRXL2A ZDHHC4 OTOA YPEL5 RPS6KA4 CD9 COMMD6 GCHFR FOS NBPF14 CSTB RUBCNL TOMM5 ACP1 PRDX6 LIPA MSR1 CLNK UBE2D2 TCEAL8 TMEM40 MPG ZNF791 TIFAB CYFIP2 SOD2 PTPN1 IRAK3 SMC4 PIP4K2A MARCO LYRM4 COX17 AP1S2 KTI12 SNRPG NUP62 EMB CEPT1 VCAN GSTP1 CREG1 CSF1R DCTPP1 ID2 SPNS3 UROS RPS6KA3 TUBA1B ARPC1A ACTB FN1 KMT2E HSPA1A ID3 MIF4GD RABGAP1L EVI2B EIF3D SON FUT7 LRRC59 HNRNPM MPEG1 LY6E CDC20 CXXC5 UXT SNRNP25 JPT1 RPL7A ATOX1 TLR10 PNOC MPP1 APP AFF3 IVD SNRPB BUB3 EPHB1 YBX1 NOP10 ICAM2 MGLL IRF7 CIRBP NPM3 MAFB SMIM30 PDIA3 WWP1 RPL23 FOLR2 PSAP AKAP9 MYADM GGH SCP2 ANKRD11 LILRB5 ST13 SEM1 RACK1 TPM2 UBXN4 LYSET RRBP1 PTPA MED10 MAPKAPK2 BLOC1S2 TNFRSF17 RTF2 EPSTI1 EIF2S2 CD163 ANP32E VOPP1 APLP2 REX1BD IKZF1 SIT1 TPM3 CD320 ZNF652 LSM3 JUN PCBD1 C1orf162 DAAM1 CENPW WSB1 TMIGD3 RNF11 LRRK2 ACYP2 SLCO2B1 DMAC1 POU2AF1 MORF4L2 BOLA3 LSM8 DNASE2 MT1E RBM6 APOL3 PHYH ADGRG5 CD300A MRPS35 ARHGAP17 ARF1 CENPF PSMA4 OSTC TMEM230 MGST1 CSF3R TMEM154 PMEPA1 PDCD5 CLEC1B SNX3 MT2A SRRM2 GOSR2 PROC RAB5C SELENOS TMEM106A GLRX5 CISD2 EEF1B2 CD68 TLE5 SCAMP4 TCL1A SLC25A6 NDUFV2 TYMS PTGDS CACYBP FCN1 MIA3 SPINT2 RBP7 PHB1 RAC1 RCN2 CTSZ GP9 IFI6 FCER1A SERPINF1 SPCS1 PSMB8 WARS1 PSMA7 RPS20 TIPE2 HLA-DQA2 RUNX2 PTMS DDX39A ERCC1 HNMT COX20 ACSL1 MRPL51 UBE2G2 SNRPD1 HP CTTN TOP2B S100A13 SMARCB1 NHP2 GPR34 CHLSN SAP30BP DCPS SMS CHD4 NAGK ATG3 CCL3L1 ANAPC11 NDUFA13 PFDN2 R3HDM1 CSF2RB MTPN PARVB CAT MRPL20 PHPT1 CREB5 CSRP1 ELL2 SERPING1 HACD4 DCK UBL7 NRDC NDUFC2 NRGN TAPBP VPS51 GPNMB CYBC1 COX14 TFPT DAPP1 RPS23 DHRS7 SRSF2 NDUFA7 VDAC1 XRCC6 SLC1A5 FBXO6 RPL11 SLC48A1 HINT1 METTL9 BST2 TPR PLVAP RPS10 BRI3 JAML UQCRQ NUCLEOLIN OPN3 MTSS1 USP16 RBPMS2 DEK SAT1 BTG1 VIM TUBA1C MESD APRT UBE2L6 ANXA1 NFX1 TMIGD2 MGST2 RHEB OSCAR C11orf58 TMED3 PPP1R14A CENPN ACTR3 PEA15 BRK1 BEND6 SSR3 MAP3K13 TIMP2 CBX6 GPAT3 PDIA4 CD36 ATP5MC1 SF1 EIF4A2 CYB5A NPL SLC4A3 NUDC MARCKSL1 DDAH2 TREM2 CLN8 MEGF9 PTP4A3 ADISSP VSIG4 TSC22D1 NAA10 NANS HNRNPC NDRG2 TLK1 CD84 GHRL PHACTR1 WDR75 LARS1 RASA4 POP5 DERL3 POLR2L H2AX DYNLT3 LSP1 CAPRIN1 CEP55 PAIP1 RPL24 LAP3 ATP13A2 SAMD9L KHDC4 SCIMP HSPE1 SURF6 IFI27 DNASE1L3 NT5C PSMD14 CCL5 SRM C1orf54 SP110 ITM2C IDS FCRLA SCAMP5 IFI30 FUOM CDKN2C GPR183 GRAMD1B RPL18A RAB27B PTCH2 KDM5D PLK1 EEF1A1 PDE4DIP CHPF CARS2 DCLRE1C MZT2A GPATCH11 EIF5B VTI1B SMIM5 TUBA4A TGM2 KRR1 MCOLN1 FHL1 C1QA TRAF4 HLA-DRB5 IER3 FABP4 C11orf24 ITGA2B TMEM147 LRRFIP1 ATP5F1B C3AR1 CHCHD3 TXNDC11 SPIC PIM2 ESF1 CXCL10 POLD2 MT1G COMT HLA-DOA HLA-DPB1 GNG11 FGD2 RBM25 RPS19 GALNT2 ABRACL RSL1D1 SRGN CYB5B INTS6 TMSB4X VNN2 RPL18 APOE EIF5A SERPINB1 RPS18 ST3GAL2 CCND3 CYCS RMDN3 IL16 PDCD11 CLCN5 LTB SLC25A39 VPS36 COBLL1 MAF S100A8 SDC3 TMED2 YIPF4 HS3ST3B1 RPL31 CHCHD1 UFC1 PARP10 PPDPF CD164 CXCL16 TNFSF13B EIF4B YIF1A SH2D3C FAM110A MPIG6B GZMB ISOC2 MCOLN2 RPS4Y1 CD4 CDCA7L PAXX LITAF BASP1 SLC39A10 SIGLEC10 KIF11 MAP2K6 ZNF22 GPR137B HMGB1 CKS1B METTL26 CNRIP1 ALDH5A1 NINJ1 C12orf75 RAB1A ZNF703 AIM2 DSTN REPIN1 ERP29 F13A1 LY9 SRSF4 CCNL1 IMP4 NEK8 GNL3 NTAN1 NRP1 SETBP1 ARHGAP27 MRPS33 CEBPB CLEC4E HMOX1 PAK1 GOLGA4 XBP1 ST3GAL4 HLA-C SERBP1 RPL10A SOD1 NAE1 EEF2 EPB41L3 TRAM1 CPNE3 ADAM19 RHOC IDH3A MS4A7 TUBB4B TENT5C SLC35H1 HES1 EIF3E FSCN1 RPL27A CCL4 KIF20B PPP1R15A EIF3L TUBB1 COX7B TMED4 ME1 NBEAL1 SLC20A1 MYL9 PDIA6 PCM1 LILRA4 NDUFC1 APEX1 SNX9 ABCA6 SH3BGRL2 PSMB5 RER1 FBXL5 RPS25 SCPEP1 TMEM8B CCT6A KPNA6 EIF3F INPP4A SELP SRSF10 H2AZ1 SFT2D2 KIF2A CD55 RPS3 ACTG1 MGST3 PLAC8 PRMT1 SUSD1 HSPD1 GNAS PTCRA SLC46A1 ECHDC1 CTSL OCIAD2 C6orf62 RDH14 KDELR2 ZCRB1 ARHGAP15 FRMD4B ARHGAP18 SPIB CDK1 RPL7L1 NPC1 WDFY4 TNFAIP2 SND1 FTL CLNS1A TSC22D3 RIOX2 PLA2G7 GBP4 COX7A2L FABP3 PCSK7 PSME2 GATM CYSLTR1 SHD BST1 CSF2RA SLIRP SERINC3 SUSD3 YWHAZ LYST DNAJC15 S100A4 EFHC1 PTPMT1 PRKACB NIBAN3 CXCL3 SLC2A3 BID UQCC2 PNN YWHAH CD83 ENSA GAS6 RPS11 NUPR1 TPX2 HMGB2 ITGAE TXN2 SUMF2 STXBP2 NABP1 FDPS TMEM134 SGPP1 C2 LAMP3 VAT1 MANF UBE2S RAP2B DNAJB9 RAB42 CALR LMAN1 P2RY6 SEPTIN11 TNRC6B NT5C3A ITPR2 MS4A6A ASPM RPL23A RPL8 MCUR1 ATP6V1D M6PR LAT JCHAIN HMGN3 RAB7B CKLF HCK RGCC SMPD3 AUP1 WDFY2 ACAT1 TOMM20 ENHO GBP5 GLIPR2 PLIN2 SOCS3 SIRPB1 ATP6V1F TRABD FUCA1 RPS6 FRMD4A CYTH4 PIK3CG PTMA RNASE6 SMPDL3A EREG NPC2 GDI2 ITGB1 SPP1 TAOK3 UNC93B1 CLIC2 ABCE1 TMEM167A CFAP97 SELL DDX6 ZNF394 NCOA4 CCDC12 MRPL36 NDUFB8 AKAP11 PEBP1 RUFY3 ARL11 EIF4G3 SORL1 RND3 POLR2K PPA1 NOPCHAP1 ANAPC16 ARHGAP25 SCT PAFAH2 CYB561A3 NAMPT PGGT1B RIPOR2 FCGR3A AHSA1 NUCKS1 NAAA CMTM5 LGALS3 ATP5PF CALM2 SIDT1 SPATS2 HSP90AA1 SMC6 DRAP1 TBC1D9 NUDT14 CBR1 FAM162A SLC2A11 RPL4 MRC1 MT1X HLA-DRA FPR1 SPDL1 UCHL3 HSD17B14 PSMA3 ETV5 PLEKHJ1 ZNF428 ABI2 GCSAM ERLEC1 MCRIP2 TOP2A MNDA GLUL CYC1 CHMP5 NUP42 CRYL1 KCNMA1 HPS4 FAAP20 TCP1 TTYH3 LMNA GLRX PRELID1 MPC1 TRA2B RPL9 STK11IP ENO1 NFKBIA GNG2 TKT TNFRSF21 HNRNPAB ASB2 SDF2L1 SFT2D1 SPN TRADD ACRBP HLA-DPA1 SELENOW GSN HSD17B11 ITGB5 FAABTP MAF1 EIF3J ACTN1 ZFAT TMEM243 PRPF38B TCEA1 FOSL2 TRIM22 FBP1 RGS10 DNPH1 SCD XCR1 FCGR2B RHEX HM13 H1-2 RAB29 TACC1 PLAAT3 LRRC25 MXD1 SNCA TMEM109 SERPINA1 GTSE1 HSP90B1 GPR65 IGFBP3 C1QBP TNNI2 STK17A KCNA5 PITHD1 ITGB7 CFAP119 CD1E C19orf33 CNN2 PRMT2 ZFP36L1 CYRIB CALU CHST12 CD81 TRIM47 BATF3 MS4A4A TNFAIP8 IL3RA LY96 BDP1 EPB41L2 ARL6IP6 MIA2 DPP7 BEX3 SUCLG2 MYO9A TBL1XR1 SLC38A1 NEXN CTSB SRP19 SLC25A3 MAP1A NDUFA5 IFITM3 UBE2J1 RANBP1 IFITM2 SLAMF8 JUNB MCEMP1 CHCHD7 S100A9 GPM6B FYB1 ALDH1A1 PLD4 CLEC12A SNRPA1 SEPTIN6 CDYL SNX24 IGFLR1 H3-3A CFAP410 MARCHF9 ATP5MK FKBP4 ZNF706 ISCU AQP9 NBDY ANKRD36 DRAM1 NMRK1 NFIC ISG20 GMNN LILRB2 EPHA2 EPC1 GLG1 CKS2 CORO1C LCN2 ATP5MJ RPS3A ATP5ME GBP1 BIRC3 STAB1 TMED10 CDKN1A MIB2 DHTKD1 LIMS1 FAM53C NFAT5 STMP1 EMP1 CXCL8 UBE2C MLF2 UBE2L3 LSM12 HDDC2 PLD3 ARPC1B MYBL2 HMGN2 CLEC9A ZNF644 TMEM123 CRISPLD2 ATG101 CYFIP1 FMNL3 TMEM14A CCNB2 RGS2 ERH RRM2 RPA3 TMSB10 H1-3 GPBAR1 IRF4 SRP14 RSU1 MICOS13 FPR3 UQCR11 TAGLN2 SRPRA CD72 DHRS3 HMGN1 CRYZ GNG7 RPLP0 CDK6 ZRANB2 ARMCX3 RPS14 UNC119 AIF1 APBB1IP AEBP1 CD93 ARL6IP1 MIIP GASK1B TP53I13 TMEM37 SMCHD1 TTC14 SLC2A6 CCT2 MRPS21 GPX7 PSMB10 PHB2 MTURN IDH1 PRRC2C TAF7 CAPG TMEM141 NGLY1 PSMD8 TREML1 IDO1 RAB27A CDH1 COX6C CCT3 CORO1B TPM4 MSRB1 DDX17 UCP2 PPIB PRDX1 TLN1 TCEAL9 NUTF2 CD44 RTN3 CCND2 CTSD SPATS2L CXCR4 SEL1L3 TECR COLGALT1 PMVK CYP1B1 HIGD1A CIB2 MEF2D AKAP19 SNX2 HMGB3 THOC2 AHCY RPS27A DDIT4 APOBEC3A ATP1B1 GAPDH CCDC88A RPL6 CCR10 FAM43A NDUFA6 CDC42SE2 DOK2 BLVRB UTRN SLC25A37 CD40 COX5A KRT10 IL4I1 MRPS6 CD99 NENF MLEC COA4 TAP1 CCL3 ACAP1 REXO2 KPNA2 SINHCAF DAB2 AGTRAP FOSB HEXA COLEC12 SSB PLPP5 SMIM15 TSPO APIP CBFA2T3 RAB5IF VCAM1 IGLL5 PLP2 ITM2B NREP TMED9 BIRC5 HLA-A CXCL2 CHD9 SERF2 RAB20 RPS7 TAF9 NDUFAF4 MDH1 FOLR3 APOBEC3G LGALS9 EIF3I ABCF1 CCL2 CAST SRPK2 DNAJC3 NDUFA8 RPL13 CKAP4 SEPTIN9 ITGAM MRPL27 RPL22L1 STEAP4 CRELD1 LBH FCRL5 ADAP2 SDCBP PDLIM1 IFNGR1 SVIP RPS12 C1QC CCNY MT1F PARP1 EIF1AY SNRPC RNASEH2B ARL4C TMEM14C APPL1 BIN1 SLC40A1 NCF2 CSK COXFA4 PNISR TNFRSF1B PLBD1 TIMCC BBX LGALS2 OGT WASF2 CLPP DEGS1 CADM1 LIMD2 PSMB6 AKR1A1 SMDT1 ARGLU1 CDC25B CAVIN2 ACAA1 PCNA SQSTM1 BTG2 PARK7 LDHA TK1 PTRHD1 NUMB RNH1 CMIP ERN1 NDUFS8 CHCHD2 NUCB2 PTGS1 KDM5A RHOF ABI3 MFSD1 DNAJC7 MT-ND1 RPL15 OST4 STOML2 NOP56 REL DST S100A12 IL17RA NACA PRKCB PDCL3 RGS18 NR1H3 CLTA N4BP2L1 DTYMK SH3KBP1 THRAP3 NME4 MT-ND5 VMP1 ARF4 MYDGF HRH2 FKBP11 HMG20B MYH9 MKNK1 NAIP NAP1L1 PPBP IMPDH2 N4BP2 ANXA5 AMDHD2 RAB8A SCARB2 CLEC10A NUP214 RPS17 LRRC26 USF2 GABARAPL2 PMP22 RPL12 HNRNPUL1 SOX4 MEF2C PPP1R14B FNBP4 STRBP RPL30 NME1 BBLN CD5L PHACTR2 FLNB IL1B MTLN S100A6 DTNBP1 KCTD5 VEZF1 P2RY14 FABP5 ZDHHC24 ANAPC5 SRBD1 HLA-E SEL1L P4HB SSR4 ERGIC2 HNRNPA1L3 RPL27 COXFA4L3 UQCR10 SERPINB6 TUT4 KLF6 ANKRD22 CDA CREM MRPL18 BAG1 SLC7A8 DNAJC1 ALG2 IRS2 UBB TRMT112 FEZ2 BAZ2B MTMR14 NDUFS6 SPCS2 CD79B DDX27 ATF6B RPS5 BRD2 VMO1 MBNL1 NFE2 PLEK SDHAF3 APH1A EMC3 NUDT1 CETP SETD5 ELOC RNASET2 SNRPN MAD2L1 ME2 PDCD4 DYNLL1 RNASE1 H2BC15 GNPDA1 PPP1R2 PCLAF A1BG RAD23A RPS16 SEC61G PHF19 TPI1 NDUFB4 NMT1 GGA2 BMP2K SLC11A1 TPMT ARMH1 PSME1 COPE GTF2A2 CCT8 ANTXR2 POLB CX3CR1 MRPL3 P4HA1 FZD3 SCAF11 MERTK CD38 PAG1 DNAJC4 EPRS1 PGD CXCR3 S100B SLC15A4 CLU SLC25A5 KCNK17 PPIC AKR1B1 COX5B H2AC6 CMTM3 ANP32B UBE2E2 B4GALT1 SLC9A7 TSTD1 RASD1 TCF7L2 PPT1 JAK1 PPM1J CYB5R3 HAVCR2 TXN SPARC MAP4K1 HLA-DQA1 GCC2 RPL14 SAMSN1 CARHSP1 STX7 ALOX5AP RAP1B PTTG1 APOC1 RAB4A GADD45GIP1 CD180 FCHSD2 HSPB1 RAB3D NCF1 CCDC186 CXCL9 EML4 C12orf57 HLA-DMA HNRNPA0 CD63 MYO1E IFT74 LYZ RPN2 NOP53 CXCL12 SIGLEC7 NMB TMEM50A SRSF8 CTSS CES1 RETN RPL29 CREB3L2 IFNAR2 MOCS2 SUCNR1 PRPF40A MRPL17 ABHD15 ACP5 S100A10 CENPX NUDT22 AP2A2 HAPLN3 CLEC4D TTC3 CDKN2D SYNGR2 NUP210 MZT2B CNPY3 PLXDC2 TCF4 DENND1B YWHAE CACNA2D3 GLO1 DAPK2 ANO6 FTH1 MRPL1 PROS1 ITGAX HLA-DRB1 DNAJC19 OFD1 UFM1 DNAJA1 FLT3 MDM4 PGRMC1 IER2 AGRP IGSF6 G3BP1 CSTA LGMN CDKN1C ATP5MC3 TPD52 NDUFA12 RSRP1 LAMP5 GUK1 CPVL RPL19 IGFBP7 SGSM3 GLIPR1 DCTN3 FCGRT LAMP1 STMN1 IL18 SKIC3 CD79A MDFIC PPM1G STK17B PRMT7 PDAP1 SELENOP HS3ST1 CD59 CLTC GYPC GTF2E2 RRM1 H3C10 PTPN12 EMC7 ARID3A UPP1 VCL CALM3 LILRB1 PLEKHO1 NIPAL3 RNF5 GFUS DUT HLA-DMB SMC2 QDPR MAP3K14 TDG IER5 CAMK1 SLAMF7 RGL1 UQCC5 MRPL35 ENPP2 PRKRA RAD21 QPCT COPZ1 POMP HSP90AB1 RAN EIF3H H4C3 CNPY2 BANF1 PPM1K TALDO1 AHNAK RPL13A DPYD CLEC7A TSPAN4 HMMR STOM LSM5 SLC3A2 IRF8 CDKN3 CCND1 MARCKS TUBB LUC7L3 HMGA1 UVRAG MT-ATP6 ADA SNX5 IL18BP BTLA ATOSA PRKAR2B CALD1 PHYKPL PKIB ADI1 C1QB SMARCE1 MYL12A GCA CD2AP SEC11C NUDCD2 MAX SYS1 SNX6 GMFG TUBB6 CD1D RBM8A SLC39A6 KXD1 CD74 SSRP1 TASL ANKRD36C PPIA MKI67 SNAP23 TCEAL4 RNF126 STIM2 RASSF4 ASPH MICOS10 CTSH ITGA4 SEPTIN1 RPL10 RPL5 PSMA2 ODC1 DDB1 HERPUD1 YPEL1 PF4 BUD23 DNAJB11 ZDHHC17 AHI1 ANKRD12 CCDC107 TSPAN3 CERS6 OAZ2 NDUFAF3 FIS1 PRADC1 CR1 SLC2A1 RAC2 HLA-DQB1 LILRB4 GRAP2 CHCHD10 RNASEH2C MZB1 CD1C PYGL TCN2 LSM7 CA2 EVI2A LST1 MRPS23 PDRG1 IMP3 MMADHC LGALS8 RPS2 CCL4L2 TLR7 PLXNA4 NCOR1 MTARC1 CDK2AP2 BLVRA PRDX4 H1-4 STAT1 ILK CD27 MCM5 SELENOK FERMT3 PHEX HNRNPA1 TMEM107 RINL DHX36 CCS ATF5 CD14 SMAP2 PFKFB2 VEGFB CCDC167 FUS SCN9A ATP5F1A RPSA PLTP SIRAL2 TBCC COTL1 TIMM10 NUSAP1 GTF3C6 RUNX3 RHOB

Column: 41421_2020_157_MOESM2_ESM.xlsx-S8-tissue_Mo_vs_blood_Mo-Unnamed_1
Caption: the typical marker expressions and their unique distributions (Fig. 2b; Supplementary Fig. S4a, Table **S3**)  Supplementary Tables S3-S11
Genes (79): ANXA1 CLEC4E HLA-DRA IER3 TXNIP CXCL2 IL1B MT1X FOS HLA-DQB1 JCHAIN H4C3 FYB1 SOCS3 CCL3 RHOB ISG15 MS4A6A RPS26 SSR4 JUNB ANXA5 CXCL8 IFI6 USP15 NKG7 PTGS2 KLF6 GZMA STK17B VNN2 SRSF5 MT1G FOLR3 TSC22D3 KLRB1 SMCHD1 IER2 PTCH2 MT2A CCL5 TMEM107 CTSS CCL4 NCF2 IRS2 MT1E MZB1 GABARAP CDC42EP3 LRRK2 PPBP IL32 KLF10 ITGB2 STAT1 C12orf57 TYMP SLC30A1 CDKN2D CLEC7A MEGF9 LCP1 STMN1 LY6E MNDA PIM1 TMEM154 FGL2 TAGLN2 NAMPT ITM2B TNFAIP3 MT1F H1-2 EVI2B FOSB XBP1 JUN

Column: 41421_2020_157_MOESM2_ESM.xlsx-S8-tissue_Mo_vs_blood_Mo-Unnamed_9
Caption: the typical marker expressions and their unique distributions (Fig. 2b; Supplementary Fig. S4a, Table **S3**)  Supplementary Tables S3-S11
Genes (57): RPL28 RPL31 RPS11 MT2A RPL13A EGR1 MT1X RPL30 CLU NAMPT RPL36A RPL23A RPL37A MT1F RPL38 RPS20 RPL7A RPLP1 CD14 ZFP36L1 RPLP0 HSP90AA1 RPS2 RPS8 EEF1A1 G0S2 PROK2 TMBIM4 ALOX5AP CYP1B1 RPL22 SOD2 PLAC8 MT-ND5 TIMP1 S100A8 IFITM2 CD63 RPS18 RPS12 PTPRC TMEM176B RPL18 RPL37 SLC25A6 MNDA RPL10 RPLP2 MT1E RETN RPS16 RPS21 RPL17 MT1G RPS17 FCER1G GCA

Column: 41421_2020_157_MOESM2_ESM.xlsx-S8-tissue_Mo_vs_blood_Mo-Unnamed_17
Caption: the typical marker expressions and their unique distributions (Fig. 2b; Supplementary Fig. S4a, Table **S3**)  Supplementary Tables S3-S11
Genes (149): CD63 MERTK FYB1 CSTA SERPINA1 NAMPT IER3 ANXA1 CD37 EVI2B TXNIP XBP1 EVI2A PLP2 MT1G MAF CAST ATOX1 H4C3 CCL3L1 C1QC CLEC4E LILRB1 S100A9 TMEM107 VCAN CSF3R NCF1 TNFSF10 NBPF14 WSB1 JUN PPBP MAFB STAB1 NR1H3 SELL STMN1 MS4A4A JUNB KLF10 FGL2 C12orf57 KLRB1 SLC11A1 HMOX1 LSP1 S100A10 IL32 H1-2 SRSF5 CDA CD300E FPR3 CLEC7A RHOB HES1 RPS26 C6orf62 MT1E BST1 RIPOR2 S100A8 FCGR3A IER2 STK17B SNX10 C1QB CORO1A LILRA5 ZFP36L1 CYCS LIPA SSR4 CTSS TAGLN2 IRS2 HSPA5 HSD17B11 CCL4 USP15 CSF1R ABRACL CNBP ANXA2 AGTRAP MNDA IRF1 CDKN2D SLC40A1 CALR ITGB2 CD55 MZB1 TMEM154 LGMN AP1S2 CAPG NKG7 EMP3 MT1X CFD RGL1 JCHAIN METTL9 HSPB1 S100A12 CTSB S100A6 TKT TUBB RPL17 FTL CXCL8 LRRFIP1 APOC1 LYZ CXCR4 ITM2B APOBEC3A HSPA1A FCN1 SOCS3 FOS GABARAP TSC22D3 CCL4L2 C1QA IL1B UCP2 NCF2 CREG1 SMCHD1 LRRK2 CCL5 WARS1 MT2A LGALS2 MRC1 CD163 FABP5 DAB2 FOSB TUBA1B GZMA CCL3 GPR65 MS4A7 HSP90B1

Column: 41421_2020_157_MOESM2_ESM.xlsx-S9-B_DEG-gene
Caption: the typical marker expressions and their unique distributions (Fig. 2b; Supplementary Fig. S4a, Table **S3**)  Supplementary Tables S3-S11
Genes (533): HLA-DMA CALHM6 ZBTB32 MCL1 CLIC1 ITGB7 RILPL2 ABI3 PYCARD TFEC RHOB SEC11A STK17A IFI44L BIRC3 SCPEP1 TXNDC17 EGR1 FCRL2 CMPK2 RGS2 PNPT1 MT-CO1 RHOF ARPC1B TMSB10 NKG7 DECR1 MT-CO3 JCHAIN FCMR STAG3 CSK PRDX1 WDR1 SSPN SMCHD1 CORO1B ADGRE5 GSTP1 ALKBH7 FCRL3 GNAI2 HSPA4 ZFP36L1 CYRIA DAAM1 HMGA1 GBP1 NEXN LSM2 SCIMP DUSP2 EHD3 NPM1 ANP32B RAC2 ARPC3 CD55 PARK7 CYB561A3 EGR3 SP100 FCRLA CLTA POLR1D RBPMS2 B4GALT1 S100A11 ADAP2 STMN1 PPM1K IFIT2 BAG1 ATP5F1A RAN RPL36AL LIMD2 IRAG2 C1QA SMC6 PARP12 SRGN STAC3 MDH2 CXCR4 SNX29 TRIM56 ACP5 ARL4D IL10RA CPNE5 SP140 NDUFB3 GABARAPL2 FCGR2B EIF1AY CD44 H1-2 THEMIS2 CIB1 CAPZB EGR2 MARCKSL1 ITGAX CCDC50 MPG MTPN SYNE2 OAS2 POU2F2 ITM2C GBP2 RSAD2 LDHB ISG20 MZT2B H2AC6 CFLAR PPIA HERC5 ANXA2 SERF2 PTPN18 CCDC88A HIGD2A AIF1 PYHIN1 FCRL5 TSTD1 ADD3 RGS1 PLEKHF2 HMOX1 RPS18 MEF2C XAF1 CD83 ABRACL ACTB MS4A7 IFITM1 CD5L H3-3A TPM3 PRDX6 HSP90AA1 PPA1 CLEC2D SHMT2 GLRX3 FTL RABGAP1L MNDA RNF213 MT2A HLA-B SELENOW REL CHMP5 COCH MT-ND1 HES4 ATP6V1G1 PKIG C1QC HSPD1 AICDA HLA-DRB5 GBP4 HLA-DQA2 DDX60 TMSB4X GRB2 CHCHD5 TSPO HSPE1 CD27 HLA-DRB1 MRPL40 S100A4 GDI2 MZT2A VNN2 FCRL1 IRF2 CNN2 SP110 CD69 GLIPR1 USP15 NDUFV2 S100A6 ADK TXN2 MS4A1 VAMP5 PTTG1 UCP2 CALM3 RIGI SLC25A5 PGLS HINT1 GGCT CTSH COX6B1 MRPL44 PLEKHA2 HMGN3 APOE VIM COTL1 ID3 CD52 YBX1 POMP IFIH1 TYROBP RASGRP1 LBH CD24 PSME1 ARHGAP25 SELL STAT1 COX8A H2AZ2 PGAM1 EVI2A FABP5 SEC62 HCST MYL6 TNFRSF1B CD82 PKM VDAC1 GPR137B PTPN1 CD22 PHACTR1 SNX3 BST2 DNASE1L3 ATP5PF NICOL1 DAPP1 REEP5 SKAP2 NCF1 ZEB2 IFITM2 ALOX5AP NT5C3B EIF2AK2 UBE2L6 HNRNPA1 ITGB1 GPSM3 SELENOH USP18 PHB2 DDX60L CLN8 NR4A1 ATP6V0E1 MRPS21 IFT57 KIAA0040 COX5A SIT1 LSP1 PSMA2 CD72 NPC2 APLP2 GAPDH FCER1G TMEM256 EIF3M RAB31 ATP5MJ PTRHD1 C1QB SAMSN1 HCK TSPAN3 UBE2L3 HLA-DQA1 PSME2 INPP1 MX1 ATP5MC2 DDT C12orf75 ZBP1 SAMD9L SLC38A1 H4C3 ISG15 EEF2 BCL7A COXFA4 PLEK CRIP1 GLUL CCT8 FOXP1 IFI6 SNX2 RPS14 STX7 PLPP5 CCL3 BRK1 CD99 FGR APOC1 MYC NFKBID ICAM2 CXCR3 TPM4 MRPS33 TCL1A MT-ND5 TRIM22 H1-10 SELENOP ADAR SAT1 EMP3 HOPX ARPC5 RABAC1 LYN CD19 MARCKS IFI27L2 PCDH9 OAS3 TNF ATP5MC3 S100A10 TMEM123 SEC61B PSAP VOPP1 RPL27A HLA-DMB RHOA MACROD2 LILRB1 CTSC PLAC8 CD48 OASL SYT1 BTG1 MRPL51 ANXA4 LITAF SYK ATP5F1C RBM3 ITGB2 DUS2 IQSEC1 RIPOR2 PPP1CA PLP2 CD1C PTP4A3 BTF3 FCER2 EPSTI1 YBX3 LY6E ZC3H12A NDUFB5 RGS10 PARP9 IFIT1 TENT5A SH3BGRL3 FIBP OAS1 HLA-DPA1 POLD4 C12orf57 AP2S1 CAPG IFI16 CYTH4 PARP14 HMGB2 IFI35 PLAAT4 LILRA4 TUFM ELF1 TIMP1 IER2 RIN3 DRAP1 CCR7 GLRX OXA1L CIAO2A CD63 ATP5IF1 PCED1B LGALS1 BACH2 UQCRH NT5C3A NFKBIA QRSL1 KLK1 IRF7 ACTG1 LY86 PCLAF IDH2 SLC25A3 MAP3K8 CDCA7L TBX21 RPS26 HVCN1 NCOR2 SPIB TKT LAP3 GRN MYLIP TXN ZDHHC21 SNRPE IFI44 HLA-DPB1 TNFSF10 TXNIP DBI CCND3 MEF2A SH3BP5 TLE5 RPS2 SERPINB1 ZCCHC17 HNRNPA1L3 CD79A TSPAN13 ODC1 BTG2 TUBA1B PPP1R14A MT-CYB SNX22 MTDH CR2 ARPC2 PCSK7 LHPP TYMP TNIP2 BCL2A1 DBNL BHLHE41 CD37 HSPB1 LGALS9 ENTPD1 APBB1IP TSC22D3 IGBP1 SNRNP25 TCF4 MTHFD2 PLSCR1 TBCA JUNB CALR CR1 ZCCHC7 LRRK2 MX2 CTSZ SAMD9 GYPC GMFG BTLA ATP5PB DYNLL1 EAF2 IL4R NIBAN3 PPDPF BATF AIM2 NMI SMIM14 CHMP4B FAM3C SLC11A1 CST7 RNASE6 GADD45B TPP1 CD84 SARAF TNFRSF13B LAPTM5 LY96 CD79B CHLSN RAB29 JPT1 RTRAF TFEB BCAS4 CD74 C1orf162 MTSS1 PLEKHO1 IFIT3 SUB1 MDM4 PFN1 SNRPF CHI3L2

Column: 41421_2020_157_MOESM2_ESM.xlsx-S9-B_DEG-gene_1
Caption: the typical marker expressions and their unique distributions (Fig. 2b; Supplementary Fig. S4a, Table **S3**)  Supplementary Tables S3-S11
Genes (79): PPP1R14A HNRNPDL ANXA2 COCH MT2A UBE2J1 IER2 KLF2 PHACTR1 PARP14 LYZ H1-4 S100A8 S100A10 CXCR4 LGALS1 BTG2 CDC42 EMP3 SIT1 ZFP36L2 CRIP1 PLP2 UBC PTPRC H4C3 HLA-DRB1 RPS27 ARRDC3 PTGES3 CRIP2 HLA-DQA1 NKG7 SMIM14 ACTG1 XBP1 GPR18 HSPB1 SCAND1 KLF6 ID3 TMSB10 VAMP2 CHI3L2 S100A12 DUSP1 RPS26 TAGLN2 RNGTT BIRC3 RGS2 RNASE6 ZFP36L1 CD72 PPDPF BLK CD180 TXNIP NFKBIA CD22 RPL17 SMDT1 HLA-DQA2 P2RX5 MZB1 FOSB ATF4 HLA-DQB1 STAT1 TRA2B S100A9 TLE5 RPS29 TSC22D3 RPS21 RPL36A SRSF5 NDUFA3 TYROBP

Column: 41421_2020_157_MOESM2_ESM.xlsx-S9-B_DEG-gene_2
Caption: the typical marker expressions and their unique distributions (Fig. 2b; Supplementary Fig. S4a, Table **S3**)  Supplementary Tables S3-S11
Genes (121): HLA-DRB5 S100A9 DHRS9 DUSP1 LAPTM5 GAPDH ASH1L HLA-DQA2 ORC6 RPS29 SDHB SARAF RPL38 NKTR PTPN7 GABARAPL2 LMAN1 HLA-DOA ING2 COMMD7 SF3A1 PHF14 SLC38A1 ID3 MYLIP UBR4 CKS2 S100A8 EPSTI1 TLE5 UBE2E2 NABP1 RPS26 WSB1 TPD52 NKG7 POLR2M MAD1L1 FCRL5 BLNK PFDN1 NFATC1 RAC2 HNRNPA1 CEP20 PPP1R2 ARPC2 MT-ND3 SIT1 LYZ SRSF5 CD24 PPP2R5E BLK RPS17 HOPX PCBP1 ACTG1 MPG TBL1XR1 GPBP1 LMAN2 ATP6V1G1 STAT1 RPL39 KLF2 SNX5 FGR TCF4 RPS28 PPP1R14A TRA2B TUBA1B TLE1 S100A4 RPL36A TNFAIP8 LSP1 VPREB3 RPS27 ARHGAP9 RPS21 CRIP2 B2M RANBP1 SLA ARHGAP24 TMEM156 IVD BID TSPAN3 ACIN1 PTTG1IP TMC8 ISCU RASGRP2 CRIP1 H2AC6 ATP5ME TSC22D3 DNPH1 CIAO2A THEMIS2 PEA15 RNASEH2B ANXA4 GLS ARIH1 CIB1 S100A12 BAX IDH2 ANXA11 ARPC1B EIF2S3 P2RX5 MAP3K7CL NGLY1 CLPP S100A10 SF3B1

Column: 41421_2020_157_MOESM2_ESM.xlsx-S10-ASC_DEG-gene
Caption: the typical marker expressions and their unique distributions (Fig. 2b; Supplementary Fig. S4a, Table **S3**)  Supplementary Tables S3-S11
Genes (997): HMGN2 ATP5PB HNRNPDL IFI27L2 RPL34 MRPL57 METAP2 MDH1 MRPS18C CDK2AP2 TIMM17A PSMD14 RAN SLC50A1 AKR1B1 TMEM258 TRAPPC1 UBE2N ZFP36L2 ATP5PD CDKN1A TIFA UBE2T ATP5ME XBP1 RPL7A SDF2L1 ENO1 SEC61G PSMA5 RBMX PHB1 ILF3 UBC CALM2 CCDC167 RPL18A TKT RPS14 XRCC6 RER1 CHAC1 CCT5 PPP1CA ATP5MC1 PSME2 RPS19BP1 KCNK6 TMEM160 SNRPD2 COPS9 TXN2 HNRNPR TUBB4B FGFR1OP2 RBM17 CRIP1 ANP32A LMAN2 ARLN DDOST GTF2A2 BUD23 DDT H2AX ARPC5L SSNA1 IMP4 HLA-A CHCHD10 MTHFD2 PSMB1 NUCLEOLIN VBP1 GLRX5 CENPE VMA21 CCNB1 RPL28 RPL8 NOL7 TUBA1B ANP32B RCN2 NDUFA2 YWHAE OST4 GADD45GIP1 CALR LGALS1 TPM4 CDKN3 HNRNPA2B1 TNFRSF17 MRPL22 PSMB8 EMP3 NDUFA12 PFDN2 PRDX1 TACC3 SRP14 CMSS1 H1-3 DHFR UXT RHOA NDUFC1 CTSH RPL23A RAB8A PDLIM1 TIMCC EIF4A3 ICAM3 EIF2S1 H2AC20 COX4I1 HSP90AA1 SNRPE GAPDH RPS23 H4C3 RHOB TPX2 SAT1 GAS6 CCT2 LBR MRPL27 RPL4 PSMC5 SLC35B1 GNAI2 NUCKS1 ZBP1 ATP6V0B YWHAQ PRDX6 HMGA1 MGAT2 DYNC2I2 PDCD5 POLR2L SRP9 RPS6 DNAJB11 LSM5 PSME1 XRCC5 CHPF LSM7 NDUFB7 TFG RTRAF NDUFA6 ACADVL LDHA PRDX4 SNRPB2 GGCT CENPF SELENOH SNRPF TENT5C UQCRQ CENPN EIF4H CCNB2 SEC11C DAD1 RPL22L1 MYBL2 HAX1 RPL14 LRPAP1 GLRX TCP1 SNRPC GNG5 PPM1G JPT1 SF3B6 RPS27 PNISR PSAT1 DDIT4 AHSA1 SUMO1 ATP5MC3 SGK1 CALM3 TSC22D3 RNASEH2C ATP5MC2 B2M SDHB SLC25A4 ERH MRPL51 DCTPP1 ENTPD1 HSP90AB1 H1-4 TAGLN2 DLGAP5 MRPL12 RPL18 BAX ELOC SARAF PRELID1 POLR3K SOD1 KPNB1 ANKRD28 ISG20 RPS7 CDC6 ANAPC11 ETFB PGK1 RPS8 RTN3 SELENOK TUBB TOP2A RRP7A EEF1B2 PSMD11 CCT4 NAP1L1 TAPBP KRTCAP2 RAD21 ZWINT SMC3 UBE2L3 NDUFB4 TYMS TMED10 RPS20 GGH BIRC5 POLR2K COX5B LSM8 COX6A1 MRPS16 PPIB RPS27A KIF20B APOBEC3C ERGIC3 RANBP1 HNRNPU MRPL4 NSA2 LSP1 RPS3 CCR10 COPS3 MRPL16 RABAC1 AURKAIP1 SNRPB BUB3 CACYBP PHGDH MAP1LC3B YWHAB EMC4 JCHAIN TXNDC17 POU2AF1 CYC1 DDX5 ATP5MK POLR2J EIF3I LRRC59 RPL29 NDUFA11 WARS1 TUBA1C OSTC PA2G4 ATP5PO COX7C RPL41 IGF1 CCPG1 TOMM40 CENPU ERN1 CCT7 HM13 SELENOT UBE2C ARF1 SLC3A2 DDIT3 TMPO HSP90B1 CEBPG RPS12 DTYMK GNL3 HLA-E UQCRB SNF8 COX7A2L RAD51C PSMD7 SET MRPL47 PTGES3 MCM7 UBE2D3 B9D1 NDUFV2 HELLS POLR2F DUT MRPS7 ASF1B EXOSC8 CNPY2 SSRP1 EZH2 PARP1 NDUFAF8 MRPL11 VIM U2AF1L4 PSMA7 VDAC1 GSTP1 RPS5 FCRL5 ARHGDIB NDUFA7 CD320 YBX1 SERF2 HSPA5 ORC6 NDUFS6 CLSPN CDCA3 PDAP1 DNAJC9 RFC4 HSPD1 FXYD5 MANF SESN2 DESI1 RPS21 POP5 IER3IP1 C12orf75 ARSA DPEP1 P4HB TRIR IGLL5 SHMT2 ATP5MJ TOMM22 HMGB3 HNRNPA1 RPL19 DSTN PARK7 CSNK2B SSR2 RPL36AL PTTG1 HMGN1 GSPT1 SMC1A PCMT1 ITGB1 LSM4 NOP56 PREB SDC1 MRPL43 IRF7 AURKA SRP72 RPS26 OAZ1 NONO CDK1 TUFM MRPS34 RPL37A NDUFA8 MRPL13 RPL6 MTCH2 GINS2 WDR45 MRPL54 PEBP1 CKS1B HNRNPA3 NDUFV1 ATAD2 LDHB EIF1 LYAR ZFAND1 NME1 SNRPD3 HNRNPA0 HSD17B10 PPA1 COX8A SEM1 RCN1 GLO1 FTL MT-ND6 CITED2 PPP1CC ATF5 MRPS12 NPM1 FUNDC2 SLC25A6 UBE2I PHF19 VOPP1 CHCHD1 RPL35 AUP1 POLR2H H1-5 TMSB10 RBIS RPL10A SYTL1 NUCB2 PSMA2 ANAPC5 HLA-C MCL1 RGCC BOLA3 RPS27L GMNN AQP3 UQCRH HSPE1 RPS15 MORF4L1 SRRM1 POP7 COX5A UBE2B AURKB RPS9 ERLEC1 FTH1 PCNA SERBP1 ATG3 POLR2E TRADD HNRNPK NDUFB6 PHPT1 CD27 ASNS RPL26 TMEM59 ENY2 MLEC SRPRB EBP SURF4 ODC1 FKBP4 UFD1 NDUFC2 PSMD8 MZT1 RPL24 DERL3 RPS16 KLF13 CCDC34 CIAO2B CDC37 SYNCRIP H2BC11 RAB1A NDUFA1 UBE2D2 EIF4G2 TMEM106C ITM2B TFDP1 ITGB7 DYNLL1 SIL1 POMP HMGN3 RPS19 RPL12 BCL2L12 HSPA9 FKBP11 HNRNPM RPL11 EMC7 PRMT1 ITGB1BP1 MKI67 RNASET2 PDIA6 SLC52A2 UFM1 CDCA5 GTSE1 UBE2J1 MAD2L1 EEF2 TMBIM6 PSMB3 PSMB6 SEL1L RPS28 MRPL52 THOC7 DNAJC3 PDIA4 ZFP36 PRDX2 UBA52 PSMD2 TRIP13 IRF1 MPC1 UQCC2 MCM3 SEC62 JUNB ATP5F1A NUSAP1 EIF4EBP1 CKS2 DNMT1 COX7B TRAM1 CENPW FKBP1A RPN2 COA4 PGP DCTN3 LMNB1 PKM NDUFB1 ARPC5 SKA2 SSR1 RACK1 CSTB CHEK1 PDIA3 HSPA8 CCT8 MRPL55 SEL1L3 PBK UBXN4 CARHSP1 UQCR11 PAOX RPS18 PSMA3 POLD2 ACP1 RPL13 RPL26L1 RBX1 NASP ILF2 SGO2 TMED9 CYCS ISOC2 UBL5 CD74 EIF5 RWDD1 MICOS10 MRPL40 H2AZ2 CYBA HINT1 CD38 TXNL1 EIF1AX SHCBP1 HLA-B TMA7 PSMA4 POLR2I ATP5F1B NUDT21 IFT25 SPCS2 UBB CENPM MDH2 USP1 SERP1 ROMO1 CHCHD2 CD99 GMPPB IER2 CBX3 TUBG1 COXFA4 ARFGAP3 NAA50 PFN1 ZCRB1 NAA38 RPL15 CEBPB NPM3 LY96 PLK1 TDG STOML2 DPP7 TALDO1 NDUFS3 ZDHHC12 PIM2 RPA3 H1-2 WDR74 APRT SCYL1 PRCC MT-ATP6 PIN1 MZT2B MIF UQCRFS1 SEC61B TXNL4A DUSP1 RAB5IF H3-3A CD63 SNX5 DERL2 RBM8A RALY LSM6 SAP18 CISD1 RPS10 TPRKB GTF3C6 CENPA SSB UQCRC1 SLC25A5 JUN SPCS3 JTB UBE2S RPS3A EEF1A1 EDF1 HMGB1 TOMM5 MACROH2A1 ATP5MG GPAA1 ATP5F1C LAGE3 DNAJA1 HERPUD1 RPL10 CUTA ENSA RPS17 TIMM8B VPS29 TOP1 COX20 ZC3H15 RPL30 NDUFB9 IFI6 NUDC ARHGDIA COTL1 EIF1AY EEF1E1 DNAJB9 ARL6IP4 MZT2A NDUFB3 SUMO2 ADA2 ADI1 RPS13 FEN1 DNAJC1 ADRM1 PCNP MZB1 C1QBP GADD45B RPS24 MCM5 RBBP7 RPL23 ASPM SNRPG CDC42 CFL1 PPIA YWHAH CBX5 NEDD8 CCT3 STMN1 SSR4 ADM FBL SMC4 ANXA5 SF3B5 CD79A HNRNPF WIPI1 CANX TCEA1 BRI3BP DDX46 BST2 COX6C TPI1 SUB1 PAICS DDX39A YIPF2 TK1 HNRNPC CDK4 SSR3 MRPL36 MRPL41 UQCR10 NDUFB8 GYG1 CLIC1 MESD SRM BLOC1S1 LRR1 ATP5MF DCPS PCLAF NDUFAB1 PSMC3 NUDT1 PTMA SPCS1 TMEM243 RPSA AHCY NUDT5 ICAM2 BANF1 HMMR SNU13 H2AJ ELOB CCT6A DBI MAGOHB PSMB7 SNRNP25 KPNA2 SLBP CCNA2 ITM2C BAZ1B RNASE6 NDUFA13 ISG15 ANAPC16 ARPC2 SLIRP EIF2S2 RPL27 VDAC2 CKLF CYTIP LSM2 SRSF3 TXNIP CHAF1A ZNF706 PAFAH1B3 RPL32 COPE BTF3 BEX5 FAM174C H2AZ1 ANKRD12 MRPL18 ANXA2 BUB1 POLE3 MPC2 ANAPC15 SELENOM RPL22 C11orf58 SUCLG1 RNH1 RCBTB2 RPL38 UAP1 ATP5PF C12orf57 TPT1 PSMB2 CENPX MRPL37 TMEM147 NPC2 CISD2 MRPL20 FDPS FAU MTDH SLX9 SLC25A3 TIMM10 PSAP NUF2 MRPS21 SSBP1 GTF3A CRELD2 IGLL1 TRAPPC2L GHITM MRPS33 FKBP2 PARM1 NDUFB10 EBNA1BP2 FABP5 ATP5F1D LMAN1 HNRNPAB CREB3 AP2M1 AP2S1 ATF4 ARPC1B MT-ND5 ACAT2 COX17 DNAJC15 EXOSC1 PYCR1 RBM3 RAP1A EIF3K MT-CYB ARPC3 TMEM14B SGO1 SEC11A NDUFS5 PMVK ITGAE CHAC2 SELENOS TIMM13 PLPP5 TBCA HNRNPD EAF2 C19orf53 ARMCX3 MRPS15 HNRNPH3 RNF181 BET1 NUTF2 ATP5F1E BTG2 SLC1A5 H2BC21 CLTA ACTG1 GMFG SQSTM1 SRSF9 COX7A2 NDUFB2 MRPS25 KDELR2 SNRPA1 RAC1 PGAM1 RPS2 RPL7 RPL37 ITGB3BP EIF5A PLD3 CDC20 RPL5 SRSF2 MORF4L2 THRAP3 TXNDC15 VRK1 SPC25 PRDX3 RPL36 RPS4X SIVA1 BAK1 TRMT112 ATP1B3 WDR1 SNRPD1 EMC6 COX6B1 CORO1A HMGB2 CALM1 TXNDC11 MT-CO3 MEI1 SVIP PHB2 SRSF7 NDUFS7 TMED2 RPLP0 RPL35A ATP5IF1 TUBA4A MRPL23 CCND2 HSBP1 TMED3 DDX21 RPL36A CHCHD7 RPL9 RSL24D1 RAD23A ARF4 PPP4C RPLP2 TXN VDAC3 NHP2 RRM2 SRSF10 NACA ERP29 HAT1 CLPP ANP32E SMC2 NOP10 TRIB3 LSM3 MYDGF ACTB MRPL14 ASS1
